Paper: PMC9528698 (part 35 of 51)
Source: Rummagene, which extracts columns of genes from supplementary tables. Genes are given as human symbols even where the study used another organism, and not in the table's order.

Column: NIHMS1835045-supplement-Supp_table_27_8.xlsx-control_RBM20-Gene
Genes (566): ACP2, ADA, ADAMTS5, ADAMTS9, ADCY2, ADCYAP1R1, ADISSP, ADRB1, AGBL1, AGPAT2, AKR1A1, ALKBH2, ANAPC1, ANAPC11, ANK1, ANKRD37, ANXA10, AP2S1, APEX1, APOBEC2, APOD, APOE, AQP7, ARAF, ARF6, ARFRP1, ARMH1, ARSB, ASAH1, ASTN2, ATAD3A, ATF6B, ATG2A, ATOX1, ATP1B1, ATP2C2, ATP5F1D, ATP5F1E, ATP5MC1, ATP5MC2, ATP5ME, ATP5MG, ATP5MJ, ATP5MK, ATP5PD, ATP5PF, ATP6V1F, ATP6V1G1, AURKAIP1, B2M, B3GAT2, BAG1, BGN, BHLHE40, BICDL1, BIN3, BOLA3, BRIX1, BSG, C14orf119, C3, CALHM2, CALN1, CAMK1, CARD19, CAV1, CAVIN2, CAVIN3, CBR1, CCL2, CD248, CD44, CD63, CDH13, CDH4, CDH8, CDON, CEBPB, CFAP161, CFAP92, CHCHD10, CHN1, CHRM2, CHST9, CHSY1, CIB1, CLIC1, CLIP2, CNTNAP5, COL15A1, COL1A1, COL5A3, COL6A2, COL6A3, COPS6, COPS9, COQ10A, CORO2B, COX4I1, COX5A, COX5B, COX6A2, COX6B1, COX6C, COX7A1, COX7A2, COX7B, COX7C, COXFA4, COXFA4L2, CREB3, CRHR2, CRISPLD2, CRKL, CSMD1, CTNNA2, CUTA, CXCR4, CYB5R3, CYC1, CYGB, DAD1, DAPK2, DCC, DCDC1, DCHS2, DDIT4, DDT, DISC1, DMAC2, DPAGT1, DPF1, DPP6, DRAP1, DUS2, DUS3L, ECE1, EDA, EFCAB5, EHD2, EIF1AX, EIF5A, EIPR1, EMC10, EMC6, EMC7, EMP3, ENO1, ENPEP, ENTPD2, EPHA2, ERBB4, ERP29, ESRRA, FAM43A, FASTKD1, FGF12, FHOD3, FIS1, FLNC, FLYWCH2, FSD2, G0S2, GABBR2, GADD45B, GADD45GIP1, GAR1, GCNT2, GGT5, GLA, GNG11, GNG7, GPANK1, GPAT2, GPC5, GPC6, GPER1, GPI, GPS2, GPX3, GRIK1, GRIN3A, GSE1, GSTK1, GSTP1, GTF2F1, GTF3C4, GTF3C6, H1-0, H2AC6, HCFC1R1, HECW2, HES1, HIC1, HMBS, HNRNPA0, HOOK2, HSPA1B, HSPB3, IDH2, IER5L, IFIT3, IFITM2, IFITM3, IFRD2, IGFBP5, IKBIP, IL32, IMP4, IRF2BPL, ISG15, ISOC2, ISYNA1, ITPKB, JTB, KANK3, KAZN, KCNJ6, KCNJ8, KCNQ1, KIAA1671, KLHL31, KNG1, LAMTOR3, LAMTOR5, LDHA, LGALS1, LMOD3, LRP1B, LRP4, LRRC32, LRRC9, LSM1, LSM4, LSM5, LYSMD2, MACROD2, MAP3K19, MAPT, MARCKS, MCC, MCF2L2, MCFD2, MCM4, MEST, MFGE8, MGLL, MGST1, MICALL2, MICOS13, MID1IP1, MKRN3, MOV10, MPG, MRPL14, MRPL24, MRPL55, MRPS12, MRPS18B, MSC, MT-CO2, MT-ND2, MT-ND4, MT1E, MT2A, MTUS2, MTX3, MYBBP1A, MYBPC3, MYC, MYDGF, MYH6, MYH7, MYH7B, MYL3, MYL6, MYO10, MYOM3, MYOZ2, NAB2, NABP1, NALF1, NAV1, NCKAP5, NDUFA1, NDUFA6, NDUFB11, NDUFB2, NDUFB3, NDUFB6, NDUFB7, NDUFC1, NDUFS7, NELFE, NEURL1, NGF, NHP2, NID2, NMRK2, NOP10, NRAP, NRSN2, NTM, NUAK1, OAF, OAZ2, OLFM2, OOEP, OPA3, ORMDL2, OTUB1, OXA1L, P4HB, PCBP3, PCDH11X, PCOLCE, PDE10A, PDE4B, PDE6C, PDGFRB, PES1, PFDN5, PFN1, PGCKA1, PGF, PGM1, PIP4K2C, PITPNC1, PKIA, PKM, PKP2, PLA2G2A, PLAC9, PLEKHA7, PLEKHG3, PLN, PLP2, PMVK, PNKP, PNRC1, POLD2, POLR2K, POPDC2, PPP1R14A, PPP1R17, PPP1R18, PPP1R1C, PPP1R3B, PPP1R3C, PQBP1, PRADC1, PRMT9, PROSER3, PSMB3, PSMC4, PTDSS1, PTGES2, PTMA, PTP4A3, PTPA, PTPRJ, PTPRO, PXDNL, PYURF, RAB26, RAB3D, RAB6B, RAD23A, RAI14, RALYL, RAPGEFL1, RARRES1, RASSF1, RBFOX1, RBM8A, RCC1, REV3L, RHBDD2, RHOC, RHOG, RNF122, RNF212B, RNF24, RNF5, RPF1, RPL10A, RPL13, RPL13A, RPL18, RPL21, RPL23, RPL23A, RPL27, RPL27A, RPL29, RPL3, RPL31, RPL32, RPL34, RPL35, RPL35A, RPL36, RPL36AL, RPL37A, RPL38, RPL41, RPL6, RPL7, RPL8, RPLP0, RPLP1, RPLP2, RPS11, RPS13, RPS14, RPS15, RPS15A, RPS16, RPS18, RPS19, RPS19BP1, RPS2, RPS20, RPS23, RPS25, RPS27A, RPS29, RPS5, RPS6, RPS8, RPSA, RUVBL2, S100A10, S100A11, S100A4, S100A6, SCAMP3, SCUBE3, SELENOK, SELENOM, SEPTIN9, SERF2, SERTAD3, SGCD, SH2D3C, SH3BGRL3, SH3GL2, SH3RF2, SHC4, SLC12A7, SLC25A39, SLC2A4, SLC2A6, SLC35B1, SLC35F2, SLC39A14, SLC41A1, SLC47A1, SLC7A5, SMC1B, SMDT1, SMG6, SMIM30, SMPX, SMYD1, SNCG, SNRPD2, SNRPE, SNX33, SOCS5, SORCS1, SPAG16, SPDYE1, SPDYE16, SPDYE2, SPDYE5, SPHKAP, SPNS1, SPON2, SRC, SRL, SRPX2, SSR2, SSR4, SSTR2, ST3GAL1, ST3GAL5, ST8SIA1, STARD8, SUMO3, SYAP1, SYF2, TBCC, TBX20, TBXAS1, TCEAL8, TCEAL9, TECRL, TENM2, TEX14, TF, TFRC, TGIF1, THBS4, TIMM13, TIMM8B, TIMP1, TINAGL1, TM4SF1, TMA7, TMED9, TMEFF2, TMEM147, TMEM178B, TMEM184B, TMEM208, TMEM258, TMEM273, TMSB10, TNFAIP8, TNFRSF19, TNFRSF1B, TNNT2, TOB1, TP53I11, TPGS1, TPPP3, TRDN, TRMT112, TSPAN15, TSPO, TSSC4, TTC7A, TTYH1, TUBA1B, TUBB, TUBB4B, TXN2, TXNRD1, UBA52, UBASH3B, UBL5, UMPS, UQCR10, UQCRB, UQCRC1, UQCRQ, URM1, USP39, VASN, VMA12, WDR45, WDR55, XIRP2, YIF1A, YIPF2, ZNF2, ZNF22, ZNF3, ZNF331, ZNF385A, ZNF423, ZNF521, ZNF563, ZNF565, ZNF707

Column: NIHMS1835045-supplement-Supp_table_27_8.xlsx-control_TTN-Gene
Genes (639): A4GALT, ABCB9, ABT1, ACADVL, ACP2, ACTB, ACTG1, ADA, ADAMTS2, ADAMTS4, ADAMTS5, ADAMTS9, ADCY4, ADCYAP1R1, ADH1B, ADIRF, ADISSP, ADRB1, ADRM1, AGBL1, AGPAT2, AGT, AKR1A1, ALG3, ALKBH2, ALPK2, AMPD1, ANAPC1, ANGPT2, ANGPTL4, ANKRD37, AP1B1, AP2S1, APEX1, APOD, APOE, APRT, AQP7, ARAF, ARF5, ARF6, ARFRP1, ARHGAP29, ARHGDIA, ARID3A, ARID5A, ARL16, ARPC1B, ARPC5L, ARSB, ATAD3A, ATP1B1, ATP1B3, ATP2C2, ATP5F1D, ATP5ME, ATP5MK, ATP6V0B, ATP6V1F, ATP6V1G1, AUP1, B2M, B3GAT2, BANK1, BCAM, BCAP31, BCL3, BGN, BHLHE40, BICDL1, BIN3, BOLA3, BPGM, BSG, BTBD19, C11orf96, C14orf119, C14orf180, C1R, C1S, C3, C7, C8orf34, CALHM2, CALN1, CAV1, CAVIN2, CAVIN3, CBX6, CCDC127, CCDC85B, CCL2, CCND1, CCR10, CD151, CD248, CD44, CD63, CD9, CDC42EP1, CDH13, CDH20, CDK2AP2, CEBPB, CENPT, CFAP410, CFD, CFL1, CHPF2, CHRD, CHST9, CHSY1, CIAO1, CISD3, CLIC1, CLNK, CLSTN3, CMTM8, CNTNAP5, COASY, COL15A1, COL1A1, COL6A2, COXFA4L2, CREB3, CRIP2, CRISPLD2, CSF1, CSF1R, CST3, CUTA, CXCR4, CYC1, CYGB, DDAH2, DDIT3, DDIT4, DDX39A, DISC1, DOCK3, DPAGT1, DPF1, DPM2, DPP6, DRAP1, DRC2, DTX3, DUS2, DUSP1, ECE1, ECM1, EDA, EEF1A1, EFCAB5, EHD2, EIF4A1, EIF5A, EMC6, EMD, EMILIN1, EML3, EMP3, ENO1, ENO2, ENPEP, ENTPD2, EPHA2, ESAM, FAM20A, FAM43A, FAM50A, FBLIM1, FBXW5, FERMT3, FHOD1, FJX1, FKBP10, FLT3, FTL, FXYD5, FYRD1, G0S2, GABBR2, GADD45B, GCLM, GGT5, GLA, GNG11, GPAA1, GPAT2, GPER1, GPR20, GPX3, GRIK1, GRINA, GSS, GSTK1, GSTP1, GTF3C4, H1-0, H2AC6, H2AZ1, H3-3B, HACL2, HAPLN3, HCFC1R1, HES1, HIC1, HINT2, HLA-C, HMBS, HNRNPA0, HOOK2, HOXB2, HSD17B10, HSPA1B, HSPB1, IDH3G, IER5L, IFI27, IFIT3, IFITM2, IFITM3, IFRD2, IGFBP5, IGFBP6, IKBIP, IKBKG, ILF2, IMP4, INSRR, IRF1, IRF2BPL, ISG15, ISOC2, ISYNA1, ITPKB, ITPRID1, JTB, JUNB, KANK3, KAZN, KCNC4, KCNJ6, KCNJ8, KCNQ1, KCNV2, KIFC3, KLHDC8B, KNG1, L3HYPDH, LAMTOR5, LAPTM4A, LARP6, LDHA, LGALS1, LGALS2, LINGO2, LMNA, LRCH4, LRP4, LRRC32, LRRC8B, LRRC9, LSAMP, LSM1, LYSMD2, MAGED2, MAGEF1, MAP1A, MAP3K19, MAP3K8, MAPT, MARCKS, MATCAP1, MCAM, MCC, MCFD2, MCM4, MEF2C, MEST, MFGE8, MGAT3, MGLL, MGP, MGST1, MICALL2, MID1IP1, MIDN, MIEN1, MKRN3, MOB4, MOV10, MPG, MRPL14, MRPL28, MRPL32, MRPS21, MRPS34, MRTO4, MSC, MT-ND2, MT1E, MT1M, MT2A, MTCH1, MTHFD1L, MTX3, MUS81, MXRA8, MYBBP1A, MYC, MYDGF, MYH13, MYH6, MYL6, MYL9, MYO10, NAB2, NALF1, NAT9, NAV1, NBL1, NELFE, NEURL1, NGF, NHERF2, NHP2, NHSL2, NID2, NOP16, NOTCH3, NRARP, NRG3, NRSN2, NT5DC2, NTM, NUPR1, NUTF2, OAF, OAZ2, OLFM2, OSBPL10, OSMR, OTUB1, OXA1L, P3H4, P4HB, PACSIN3, PAM16, PCBP1, PCDH11X, PCGF2, PCIF1, PCOLCE, PDE10A, PDGFRB, PDLIM7, PEX16, PFDN5, PFDN6, PFN1, PGCKA1, PGF, PHKG2, PIK3C2G, PIP4K2C, PIP4P1, PITPNC1, PKM, PLA2G2A, PLAC9, PLCB3, PLEKHA4, PLEKHA7, PLEKHG3, PLIN2, PLK3, PLP2, PLTP, PMM1, PNKP, PNRC1, POLD2, POLR2K, POLR2M, PPIB, PPM1L, PPP1CA, PPP1R14A, PPP1R18, PPP2R5B, PPP4C, PRDX1, PRELID1, PRMT9, PROS1, PSMA7, PSMC4, PSMC5, PSME1, PTGES2, PTGIR, PTMA, PTMS, PTP4A3, PTPA, PTPRE, PTPRJ, PTPRO, PYURF, QPCTL, RAB13, RAB26, RAB3D, RAB6B, RABAC1, RACK1, RAD23A, RAI14, RAN, RAPGEFL1, RARA, RASD2, RASSF1, RBFOX1, RBM42, RBM8A, RCC1, RETSAT, REV3L, RGS3, RHBDD2, RHOC, RHOG, RHOT2, RIC8A, RNASE1, RNF122, RNF24, RNF5, RPL10, RPL10A, RPL11, RPL12, RPL13, RPL13A, RPL15, RPL18, RPL21, RPL22L1, RPL23, RPL23A, RPL27, RPL27A, RPL28, RPL3, RPL34, RPL35, RPL37A, RPL38, RPL41, RPL7, RPL7A, RPLP0, RPLP1, RPLP2, RPS11, RPS12, RPS13, RPS14, RPS15, RPS15A, RPS18, RPS19, RPS19BP1, RPS2, RPS20, RPS23, RPS25, RPS27, RPS27A, RPS28, RPS29, RPS5, RPS6, RPS6KL1, RPS8, RPS9, RPSA, RUVBL2, S100A10, S100A11, S100A4, S100A6, SCAMP3, SDC2, SEC24D, SELENOK, SELENOM, SEMA4C, SEPTIN6, SERF2, SERPINF1, SERPING1, SERPINH1, SERTAD3, SGMS2, SH2D3C, SH3BGRL3, SH3GL2, SHC4, SHFL, SHISA5, SHMT2, SKIC2, SLC12A7, SLC22A3, SLC24A2, SLC25A39, SLC25A5, SLC25A6, SLC2A3, SLC2A4, SLC2A6, SLC35B1, SLC36A4, SLC39A1, SLC39A7, SLC3A2, SLC47A1, SLC4A3, SLC52A2, SLC60A1, SLC7A5, SLIT3, SMG6, SMIM10, SMYD1, SNCG, SNRPD2, SNTG1, SOCS3, SOCS5, SORCS1, SPDYE1, SPDYE2, SPDYE5, SPON2, SPTB, SREBF1, SRPX2, SSNA1, SSR4, SSTR2, ST3GAL5, ST8SIA1, STARD8, STPG2, STX4, SUMO3, SYDE1, SYNGAP1, SYNPO2, SYPL2, TAGLN2, TBC1D22B, TBX2, TBX3, TBXAS1, TCEAL1, TCEAL8, TCEAL9, TEX14, TF, TGFB1I1, TGFBI, THBS1, THBS4, TIMM13, TIMP1, TINAGL1, TINF2, TM4SF1, TMA7, TMED9, TMEM106A, TMEM147, TMEM165, TMEM258, TMEM38A, TMSB10, TNFAIP8, TNFRSF19, TNFRSF1A, TNFRSF1B, TOB1, TOMM40, TP53I11, TPGS1, TPI1, TPM2, TPPP3, TPRG1, TRABD, TRMT112, TRPC3, TSPAN15, TSSC4, TTC7A, TTYH1, TUBA1B, TUBB, TUBB4B, TUSC2, TXNRD1, UBASH3B, UBL5, UBXN1, UQCC3, UROD, USP2, USP39, VASN, VASP, VMA12, VSIG2, VSIR, WDR45, WDR46, WDR54, WDR77, ZFAND2B, ZNF22, ZNF331, ZNF385A, ZNF423, ZNF521, ZNF697

Column: NIHMS1835045-supplement-Supp_table_65_2.xlsx-PKP2_control-Gene
Genes (6): ACER2, C9orf72, CDH19, LAMA2, NAF1, PDK4

Column: NIHMS1835045-supplement-Supp_table12_6.xlsx-control_LMNA-Gene
Genes (25): ACTG1, APOD, B4GALNT3, BDNF, CFD, FGF12, GRXCR2, HSPB1, HSPB7, KANK2, LBH, MINDY1, NR4A1, NR4A3, NRAP, PDE1C, PLA2G2A, PLN, PPARGC1B, PPP1R13L, PPP1R1C, PRDM16, PRELID2, SLC12A7, TESC

Column: NIHMS1835045-supplement-Supp_table12_6.xlsx-control_PKP2-Gene
Genes (25): ABCC9, ADAM23, ANK1, BCL11A, CFD, COL6A2, CORIN, CRIP2, FBN2, GRXCR2, HSPB7, IDH2, LRP1, LRP4, MYL7, PHACTR1, PPARGC1B, PPP1R1C, PRDM16, PRELID2, SELENOS, SMYD1, SPHKAP, TBX20, TPM2

Column: NIHMS1835045-supplement-Supp_table12_6.xlsx-control_TTN-Gene
Genes (24): APOD, BHLHE40, CFD, CNTNAP3, FOS, GRXCR2, H2BC21, IDH2, JUNB, KAZN, NR4A1, NR4A3, NRP1, PCGF3, PLA2G2A, PLN, PRELID2, SLC12A7, SPDYE2, TESC, TPM2, USP39, ZFP36, ZNF331

Column: NIHMS1835045-supplement-Supp_table_27_5.xlsx-LMNA_control-Gene
Genes (342): AASS, ABAT, ABCA10, ABCA5, ACADL, ACADSB, ACYP2, ADGRG7, ADHFE1, AFF1, AFF2, AFF3, AHDC1, AK3, AKT3, ALMS1, ANGPT1, ANKRD28, ARGLU1, ARHGAP10, ARHGEF26, ARHGEF7, ARID1B, ARRDC2, ATF3, ATOSA, ATP10A, ATP9B, BAZ2B, BCKDHB, BCL2, BCR, BICC1, BLTP1, BRWD3, BTG2, CACHD1, CACNA1A, CACNA1C, CACNA2D2, CARMIL1, CAT, CCNB1IP1, CCND3, CDK14, CDK19, CDK8, CEP192, CEP350, CEP95, CHST15, CIART, CLASP1, CLIC4, CLK4, CLMN, COL21A1, COL4A5, CPSF7, CTDSPL, CYB5R4, DAAM2, DCAF5, DDX17, DENND1A, DENND3, DGCR2, DGKG, DIP2C, DOCK5, DOCK8, DST, DYM, DYRK1B, ECHDC2, EFR3A, EGFR, EGR1, ELF1, ELK1, ELN, ELOVL5, ELP4, ERBB4, ERCC6, ETFDH, EVA1C, EVL, EXOC2, FAM120B, FAM168A, FBXO32, FGGY, FHIP1B, FKBP5, FOXN2, FOXO3, FOXP4, FRYL, FSTL4, GABPA, GADD45G, GAK, GALNT1, GALNT17, GFOD1, GOLGA8B, GPC6, GPRASP1, GRB10, GRIN2A, HBA2, HBB, HBP1, HELZ, HERC3, HIF3A, HIVEP3, HNRNPD, HS3ST2, HSD17B12, HSD17B4, HSPG2, IDS, IMMP2L, IP6K3, IRAK3, IRS1, IRS2, JADE1, JAK1, KALRN, KANTR, KAT6B, KCNAB1, KCNB1, KCNQ5, KCNT2, KDM3A, KIAA0232, KIAA0825, KLF15, KLHL36, L3MBTL4, LAMA3, LGI4, LGR6, LIFR, LIMD1, LRRC8A, MACROD2, MAGI2, MAN2A1, MAP2K6, MAP4K3, MAPK10, MAPK8, MARCHF3, MARF1, MAX, MBOAT2, MED13L, MED27, MEF2D, MERTK, MID2, MIPOL1, MOB3B, MPDZ, MTSS1, MXD4, MXI1, MYBL1, MYCBP2, NAA16, NADK2, NAF1, NCOA2, NCOA3, NEDD9, NFIA, NGFR, NIPAL2, NIPBL, NOL3, NPAS3, NPIPB5, NPPA, NTRK2, NTRK3, NUDT4, OCA2, OTUD7A, PAK2, PARD3, PARD3B, PDE4D, PDK4, PDZRN3, PER1, PHACTR2, PHF3, PHKA1, PIAS1, PIK3C2A, PIP4K2A, PITPNM3, PKP4, PLA2G5, PLCB1, PLCL1, PLD5, PLPP3, PLXNA2, POLE, PPIP5K2, PPM1K, PPP1CB, PPP2R2A, PPP2R5A, PRELID2, PREX1, PRICKLE2, PRKCE, PRLR, PRR16, PRRG4, PSPC1, PTEN, PTGR3, PTPN12, PTPN13, PTPN14, PTPRG, PWWP3B, PYROXD2, RAB11FIP3, RALGAPA2, RANBP3L, RAPGEF2, RAPGEF5, RASAL2, RASGEF1B, RASSF4, RBMS3, RCAN2, REPS1, RERE, RFTN2, RGCC, RNF19A, ROR1, RORA, RRAD, RTN1, RYBP, SAMHD1, SCN3A, SCN4A, SEC24B, SECISBP2L, SESN1, SETBP1, SGMS1, SH3RF3, SIL1, SLC19A2, SLC39A11, SLC49A4, SLC4A7, SLC6A1, SLC7A8, SMAD7, SMARCA2, SMARCD3, SMC4, SMOC2, SORT1, SP4, SPSB1, SRL, SSBP2, SUSD5, SVIP, SYNE2, TAF3, TARS3, TASOR, TBC1D1, TBC1D15, TBC1D32, TBCK, TBPL1, TCF7L2, TENT4B, TFDP2, TGFBR2, TIMP3, TIPARP, TLE1, TMEM108, TMEM131, TMEM164, TMEM38B, TMEM51, TMTC1, TNIP1, TNKS, TNS1, TOP2B, TOR1AIP1, TOX2, TPCN1, TRPV2, TSC22D1, TSC22D3, TSPYL2, TTBK2, TTC28, UBR3, UBR5, UGGT2, VIPR1, WDFY3, WWC3, XRN2, XYLT1, YPEL1, YTHDC1, ZBTB10, ZBTB16, ZBTB7C, ZDHHC21, ZEB1, ZFAND5, ZFHX3, ZNF407, ZNF438, ZNF471, ZNF496, ZNF704, ZNF780B

Column: NIHMS1835045-supplement-Supp_table_27_5.xlsx-PKP2_control-Gene
Genes (306): AASS, ABCA5, ABHD3, ACYP2, AFF1, AFF2, AFF3, AK3, AKAP13, ALDH6A1, ANGPT1, ANKRD30B, APCDD1, ARHGAP10, ARHGAP17, ARHGEF7, ARID1B, ARID5B, ARL8B, ASAP1, ATF3, ATG13, ATL2, ATOSA, ATP10A, BCKDHB, BCL2, BCL6, BICC1, BRAF, BTG2, C11orf96, C8orf34, CACNA1A, CACNA1C, CARMIL1, CAT, CCL4, CCNB1IP1, CCND3, CD2AP, CDC42EP4, CDC73, CDK13, CDK19, CDK8, CDYL, CEBPD, CEP350, CHN1, CHST7, CLASP1, CLIC4, CLMN, CLTCL1, CNKSR3, CNOT6L, CREBRF, CTDSPL, CUL3, CYTH3, DBT, DENND1A, DENND3, DGKG, DOCK5, DOCK8, DUSP1, DYM, DYRK1A, ECHDC2, EFHD1, EFR3A, EGFR, ELF1, ELN, EPHA4, ERAP2, ETFDH, EVA1C, EVL, FAM120B, FAM168A, FBN1, FBXL20, FBXO32, FBXW4, FHIP1B, FKBP5, FNIP2, FOS, FOSB, FOSL2, FOXL1, FOXN2, FOXO1, FOXO3, FRYL, FSTL4, FXR1, GABPA, GADD45G, GATA6, GLUL, GPC6, GPRASP1, GRB10, HBA1, HBA2, HBB, HBP1, HIBADH, HIP1, HIVEP3, HNRNPC, HS3ST2, HSD17B12, HSD17B14, HSD17B4, IGF2R, IMMP2L, IP6K3, IRAK3, IRS1, IRS2, JADE1, JAK1, JUND, KALRN, KAT2B, KAT6B, KCNB1, KCNT2, KDM6A, KLF15, KLHL24, KLHL36, KYAT1, LDOC1, LGR6, LIFR, LIMD1, LIN52, LINGO1, LRRC8A, MAN2A1, MAP2K6, MARCHF3, MARCHF6, MED13L, MED27, MERTK, MIPOL1, MKLN1, MOB3B, MT1E, MT2A, MTSS1, MTUS1, MXD4, MXI1, N4BP2L1, NAA11, NCALD, NCOA1, NCOA2, NCOA3, NEDD9, NFIA, NIPAL2, NIPBL, NPAS3, NR4A1, NUDT4, PARD3B, PCM1, PDK4, PDS5B, PDZRN3, PER1, PHACTR1, PHIP, PHLDA1, PIAS1, PIK3R1, PIP4K2A, PKP4, PLA2G5, PLCB1, PLD5, PLPP3, PLXNA2, PPM1B, PPP1CB, PPP2R5A, PRELID2, PREX1, PREX2, PRKCE, PRKX, PRLR, PRR16, PRRG4, PTEN, PTPN13, PTPN14, PTPN9, PTPRG, RAB31, RAB8B, RANBP3L, RANBP9, RAPGEF2, RAPGEF5, RASAL2, RASGEF1B, RASSF4, RB1CC1, RBM33, RBMS3, REPS1, RERE, RFTN2, RGCC, RHOB, RMND5A, RNF115, ROR1, RORA, RSF1, RYBP, SAMHD1, SECISBP2L, SERTAD2, SESN1, SH3RF3, SIL1, SLBP, SLC19A2, SLC26A3, SLC39A11, SLC49A4, SLC4A7, SLC67A1, SLC7A8, SLMAP, SORT1, SOS2, SPARCL1, SPIN1, SRSF3, STOX2, SUSD5, SWAP70, SYBU, TACC1, TAF3, TBC1D1, TBC1D15, TBL1X, TCF7L2, TENT4B, TFDP2, TGFBR2, TIMP3, TIPARP, TLE1, TMEM108, TMEM132C, TMEM164, TMEM181, TMEM38B, TMEM51, TMTC1, TNFRSF10B, TOP1, TOX2, TPCN1, TRIM24, TSC1, TSC22D1, TSC22D3, TSPYL2, TTC28, TUFT1, TULP4, UBAP2, UBN2, UBR5, ULK2, VCL, WASF3, WDR48, WWOX, XPO1, XYLT1, ZBTB16, ZBTB20, ZBTB38, ZBTB7C, ZEB1, ZFAND5, ZNF471, ZNF518A, ZNF704, ZRANB1

Column: NIHMS1835045-supplement-Supp_table_27_5.xlsx-PVneg_control-Gene
Genes (29): AFF3, AK3, ANGPT1, ATOSA, CARMIL1, CCND3, EGFR, EGR1, FKBP5, FOXO3, GPC6, GRIN2A, HERC6, IFI44, IFI44L, IMMP2L, JUN, NPPA, NPPB, NTRK2, PIP4K2A, PPP2R5A, PRLR, PRR16, SLC67A1, SPOCK1, TBC1D1, TENT4B, ZBTB16

Column: NIHMS1835045-supplement-Supp_table_27_5.xlsx-RBM20_control-Gene
Genes (152): AASS, ADAMTS1, AFF3, AFF4, AK3, ANKRD13C, ARGLU1, ARHGAP17, ATF6, ATL2, ATOSA, ATP10A, ATP9B, BACH2, BCL2, BCL6, BRWD3, BTG2, C11orf96, C9orf72, CACNA1A, CARMIL1, CCNB1IP1, CENPC, CEP350, CLIC4, CLMN, CTH, DENND3, DGKG, DOCK8, DOCK9, DUOXA2, DUS4L, EGFR, ELF1, ELOVL5, FAM168A, FBXO22, FBXO32, FKBP5, FOS, FOSL2, FOXO3, FSTL4, GADD45G, GEM, GOLM2, GPC6, HBA2, HBB, HBP1, HES4, HIVEP3, HS3ST2, HSPH1, ID4, IGF2R, IP6K3, IRAK3, IRS1, JADE1, JAK1, JMY, JUND, KALRN, KCNB1, KLF15, LGR6, LIFR, MACROD2, MAP2K6, MARCHF3, MERTK, MT1E, MT2A, MXI1, N4BP2L1, NAA11, NAF1, NCOA2, NIPAL2, NPAS3, NPPA, NR4A1, NR4A3, NTRK2, OCA2, PABPC4, PCF11, PDCD4, PDK4, PDZRN4, PHIP, PI16, PIP4K2A, PITPNM3, PLA2G5, PLCB1, PLD5, PPP1CB, PPP4R3A, PRKCE, PRLR, RANBP3L, RAPGEF2, RASSF4, RFTN2, RHOB, RIF1, RNF152, RNF19A, ROBO3, RYBP, SAFB, SAMHD1, SCN3A, SERTAD2, SESN1, SHOC1, SLC19A2, SLC2A14, SLC39A11, SLC49A4, SLC4A7, SLC67A1, SLC7A8, SLMAP, SMARCD3, SMC4, SORT1, SPARCL1, STOX2, TBC1D1, TCF7L2, TFDP2, TIPARP, TLE1, TMEM181, TMEM38B, TMTC1, TOP1, TOX2, TRPV2, TSC22D3, TSPYL2, UAP1, UBR5, ZBTB16, ZBTB7C, ZFAND5, ZRANB1

Column: NIHMS1835045-supplement-Supp_table_27_5.xlsx-TTN_control-Gene
Genes (221): AASS, ABAT, ABCA5, ACADSB, ACSS1, ADD3, ADGRB3, AFF2, AFF3, AK3, AKT3, ANGPT1, ANGPT4, ANKRA2, APPBP2, ARGLU1, ARHGEF7, ASAP1, ATOH8, ATOSA, ATP10A, BACH2, BCL2, BICC1, C1orf54, CABP1, CACHD1, CACNA1A, CACNA1C, CARMIL1, CAT, CBX7, CCDC146, CCDC15, CCND3, CDK19, CDYL, CEP350, CFLAR, CHURC1-FNTB, CIART, CLASP1, CLIC4, CLMN, CPEB1, CRTC3, CTDSPL, DAAM2, DDX17, DENND3, DGCR2, DGKG, DOCK1, DOCK8, DST, ECHDC2, EFR3A, EGFR, ELN, ERC1, ERO1B, EVA1C, EVL, EZH1, FAM117B, FAM168A, FBN1, FBXO11, FBXO32, FKBP5, FOXN2, FOXO3, FSTL4, GABPA, GJC1, GPC6, GPR20, GRB10, HBA2, HBP1, HECA, HELZ, HIP1, HIVEP3, HSD17B4, HSDL2, HSPG2, IFT140, ILDR2, IP6K3, IRAK3, JAK1, KALRN, KANSL1, KANTR, KAT6B, KCNAB1, KCNB1, KCNQ3, KIAA0232, KLHL24, KLHL36, KRABD4, L3MBTL4, LAMA3, LGI4, LGR6, LIFR, MACROD2, MAP2K6, MARCHF3, MED13L, MED27, MEF2D, MERTK, MOB3B, MTHFD2, MXD4, MXI1, N4BP2L1, NCK2, NCOA2, NCOA3, NDRG3, NFASC, NIBAN1, NIPAL2, NPAS3, NPPA, NPPB, NTRK2, OTUD7A, PAK2, PARD3, PDCD1LG2, PER1, PHYHD1, PIAS1, PIP4K2A, PLA2G5, PLCB1, PLD5, PPM1K, PPP1CB, PPP2R5A, PPP5C, PREX2, PRKCE, PRKX, PRLR, PRRG4, PTPN14, RAB31, RANBP3L, RAPGEF2, RASAL2, RASSF4, RCAN2, REPS1, RERE, RFTN2, RGS11, RMND5A, ROR1, RORA, RPRD2, SAMHD1, SCARA3, SCN3A, SERTAD2, SESN1, SLC38A11, SLC39A11, SLC49A4, SLC4A7, SLC67A1, SMARCA2, SORT1, SOX13, SPARCL1, SRL, STAU2, SUSD5, TAF3, TARS3, TBC1D1, TBC1D10A, TBL1X, TCF7L2, TENT4B, TFDP2, TIPARP, TLE1, TMCC3, TMEM108, TMEM161B, TMEM38B, TMEM51, TMTC1, TOX2, TPCN1, TPTEP2-CSNK1E, TRPV2, TSC22D1, TSC22D3, TTC28, TUBA1C, ULK2, VIPR1, WDFY3, XYLT1, YPEL1, ZBTB16, ZBTB7C, ZEB1, ZFAND5, ZFHX3, ZNF471, ZNF704, ZNF780B, ZRANB1

Column: NIHMS1835045-supplement-Supp_table_34_7.xlsx-LMNA_control-Gene
Genes (253): ABLIM3, ACSL3, ADAMTS15, ADGRL2, AFAP1L1, AGO2, AHDC1, AKT3, ALG13, ANKRD36, ANKRD36C, ANKS1A, AP3S1, ARHGAP26, ARHGEF7, ARL15, ATP10D, ATP11B, ATP2C1, ATP7B, B4GALT1, BACH2, BCL2L13, BLTP1, CAMTA1, CCDC112, CCDC7, CD93, CDK14, CEP192, CHD2, CHM, CHST15, CIT, COL25A1, CORO2B, CPD, CRACR2B, CREB5, CSAD, CTDSPL, CTSH, CYRIA, DDX60, DECR1, DENND2A, DENND4C, DGKH, DIP2C, DMTF1, DOCK1, DOCK9, DSCAML1, EEPD1, EFCC1, EGFR, EHBP1, ELMO1, EML4, EPB41L2, EXOC5, FAM120B, FAM193A, FGFR1, FLT4, FLVCR2, FMNL2, FMNL3, FNBP1L, FNDC3B, FNIP2, FTO, FYN, FZD4, GABBR1, GALNT18, GMDS, GNAI2, GPHRB, GRAMD4, GRB10, GRPEL2, HBA1, HBA2, HBB, HDAC8, HLF, ICA1, IGF2R, IGSF9B, INF2, INHBB, INTS3, IQSEC1, IRAK3, ITGA9, IVNS1ABP, JARID2, JMY, KALRN, KCNB1, KCNT2, KIT, KLF12, KLF7, KLF9, LAMB1, LARGE1, LDLRAD4, LGR4, LHFPL6, LMBR1, LPL, LRCH1, LRRN2, LSS, LUC7L2, LYST, MAN1A2, MAN2A1, MAP2K6, MAP4, MAP4K2, MBNL2, MCAM, MCF2L, MECOM, MGLL, MID2, MLLT3, MMP28, MOB2, MPZL1, MTMR14, MYO1B, MYO5C, MYRIP, NAE1, NALF1, NAV3, NBPF15, NCALD, NCK2, NCOR2, NEURL1B, NIBAN1, NPIPB5, NPPA, NPTN, NRIP1, NUDT16, OPA1, OTUD7A, PALD1, PARD3B, PDZD2, PER1, PHC2, PHIP, PHKA1, PIKFYVE, PIP4K2A, PKD2, PLEKHG1, PLVAP, PLXDC2, PPP1R16B, PRDM11, PRELID2, PRKCE, PSD3, PTPRM, QSOX2, RADIL, RASIP1, RELCH, REPS2, RIN3, RNF115, RNF130, RORA, RPS6KA2, RREB1, RYBP, SASH1, SEC16B, SEMA6A, SEPTIN9, SFMBT2, SH3BGRL2, SH3PXD2A, SH3RF1, SH3RF3, SHQ1, SIN3B, SLC39A8, SLC75A1, SLCO3A1, SLFN11, SMARCA2, SMCHD1, SMTN, SNED1, SNTG2, SOS2, SPPL3, SPRED2, SRGAP2, ST6GAL1, STK39, SUCO, SUSD6, SVIP, SYCP2, TAMALIN, TBCD, TLE1, TLK1, TMEM131, TMEM132C, TMEM233, TMTC2, TNS2, TOR1AIP1, TPD52L1, TRA2B, TRIP12, TSC22D3, TSHZ3, TTC39C, TTYH2, TUBE1, UBN2, UBR4, UGGT2, USP24, VAV2, WASF2, WDR47, WFS1, XAF1, YBX3, YWHAZ, ZCCHC7, ZDHHC14, ZDHHC21, ZDHHC9, ZNF189, ZNF251, ZNF407, ZNF516, ZNF518A, ZNF704

Column: NIHMS1835045-supplement-Supp_table_34_7.xlsx-PKP2_control-Gene
Genes (180): ACSL3, ADGRL2, AFF1, AKT3, ANKS1A, AP3S1, ARHGAP26, ARHGAP42, ARHGEF7, ARL17B, ARRDC2, ATAD2, ATOH8, ATP7B, B4GALT1, BACH2, BAIAP2, BCL2L13, BID, C1orf56, CA4, CACNB4, CCL4, CCND3, CDC42EP4, CDC42SE1, CDK14, CLEC1A, CLMN, CORO2B, CPD, CRACR2B, CREB5, CSRNP1, CTDSPL, CTSH, CX3CL1, CXCL3, DDIT4, DECR1, DENND2A, DENND3, DGKH, DOCK9, DUSP5, EEPD1, EGFR, EGR1, EPB41L2, EPB41L5, ESYT2, FKBP5, FLVCR2, FMNL2, FNBP1L, FOXO3, FZD4, GAS6, GLUL, GNL1, GRAMD4, GRB10, H1-10, HAPLN2, HBA1, HBA2, HBB, HLF, HNRNPH1, HSD3B7, IFNGR1, IGF2R, IGSF9B, IMPDH1, INPP1, INSR, IP6K2, IRAK3, ITGA9, JARID2, KCNB1, KLF12, KLF2, KLF9, LAMB1, LDLRAD4, LHFPL6, LIFR, LMBR1, LPL, LRCH1, LSS, MED13L, MINDY2, MOB3B, MT1A, MT1E, MT1M, MT1X, MT2A, NBPF20, NCALD, NCKIPSD, NECAB1, NETO1, NIPAL3, NR4A1, NUDT16, PAQR5, PARD3B, PDZD2, PER1, PKD2, PLXDC2, PNMT, PNPLA2, POLR3C, PPP1R16B, PRKAR2A, PRKX, PRPS1, PRSS23, PSD3, PSEN1, PTPN18, PTPRM, RADIL, RASL10A, RHOB, RIPOR2, RNF115, RNF157, RRAS, SASH1, SEPTIN9, SH2D3C, SH3RF1, SH3RF3, SHISA3, SLC19A2, SLC75A1, SLCO3A1, SMARCA2, SMCHD1, SMTN, SNTG2, SOS2, SPRED2, SRGAP2, SRGAP2B, SRGN, ST6GAL1, STARD3, SUSD6, TAF13, TAL1, TAMALIN, TIPARP, TLE1, TMEM233, TMEM64, TMTC2, TNFAIP3, TPK1, TPO, TRIM35, TSC22D3, TTC39C, TTYH2, UBALD2, WDR47, WFS1, XAF1, ZBTB8A, ZCCHC7, ZDHHC14, ZFP36, ZFYVE28, ZNF189, ZNF512

Column: NIHMS1835045-supplement-Supp_table_34_7.xlsx-PVneg_control-Gene
Genes (173): ABO, ADGRL2, AGAP1, AGAP3, AGO2, ALG13, ANKFY1, ANKS1A, APBA1, ARAP3, ARHGAP26, ARHGEF7, ARL15, ASCC3, ATXN3, B4GALT1, BACH2, BCL2, CACNB4, CAMK1D, CDC42BPB, CDK14, CHST15, CHST3, CLEC1A, CLMN, CORO2B, CREB5, CSAD, CTIF, CTTNBP2, CYRIA, CYTH1, DDX10, DENND2A, DGKH, DIP2C, DISC1, DOCK1, DOCK6, DOCK9, DUSP6, EEPD1, EGFR, EML4, EPB41L2, ERGIC1, FBN1, FLVCR2, FMNL2, FMNL3, FNDC3B, FOSB, FTO, FYN, GABPB2, GALNT18, GOLGA8A, GRAMD2B, GRAMD4, GRB10, HBA1, HBA2, HBB, IGSF9B, INSR, INTS3, IQSEC1, ITGA8, ITGA9, JARID2, JAZF1, JDP2, JMJD1C, KCNN3, KCNT2, KYNU, LAMB1, LIMD1, LOXHD1, LRCH1, MAN2A1, MB21D2, MCF2L, MGAT5, MLLT3, MYO1B, NAV1, NAV3, NBPF15, NCK2, NCOR2, NHSL1, NPIPB5, PABIR3, PACSIN2, PARD3B, PCNX2, PDE4D, PDE8A, PDGFD, PDZD2, PER2, PIP5K1C, PKD2, PLEKHG2, PLVAP, POSTN, PPP1CB, PPP1R16B, PRKCE, PRKX, PSD3, PTPRM, PXN, QSOX2, RADIL, RASIP1, RBMS2, RIN3, RNF115, RNF4, RPS6KA2, RREB1, SASH1, SEPTIN9, SFMBT2, SH2D3C, SH3RF3, SHANK3, SIN3B, SIPA1L2, SKI, SLC22A23, SLC45A4, SLCO3A1, SMARCA2, SMARCC1, SMCHD1, SPPL3, SPRED2, SPRY4, SPTLC2, SRGAP2, SS18, SSC5D, STARD13, STK39, SUSD6, TAFA5, TANC2, TBCD, TBL1X, TCF4, TLE1, TMCC3, TMEM131, TMEM233, TRIP12, TSHZ2, TSPAN9, TTC39C, TTYH2, UNC5B, USP40, VAV2, WDFY1, WT1, XAF1, ZDHHC14, ZNF251, ZNF467, ZNF516

Column: NIHMS1835045-supplement-Supp_table_34_7.xlsx-RBM20_control-Gene
Genes (42): ARHGAP26, ARL17B, ARRDC2, B4GALT1, BACH2, C1orf56, CDC42SE1, CDK14, CLEC1A, CORO2B, CSRNP1, DENND2A, HBA1, HBA2, HBB, IGF2R, IGSF9B, INSR, ITGA9, JDP2, LENG8, LPL, MBOAT2, MLLT3, PDZD2, PER1, PIP5K1C, PRSS23, PSD3, RNF115, RRAS, SASH1, SIN3B, SNTG2, SPRED2, TAMALIN, TMEM233, TMTC2, TPD52L1, TPO, TRIP12, UBALD2

Column: NIHMS1835045-supplement-Supp_table_34_7.xlsx-TTN_control-Gene
Genes (328): ABLIM3, ABO, ACOX3, ACSL3, ADAMTS15, ADIPOR2, AFAP1L1, AFF4, AGAP3, AGO2, AHCTF1, AHDC1, AKT3, ALG13, ANKRD11, ANKRD20A1, ANKS1A, AP3S1, ARAP3, ARHGAP26, ARHGEF7, ARID1B, ARL17B, ARRDC2, ASIP, ATAD2, ATP10D, ATP7B, ATP9A, ATXN3, ATXN7L1, AVIL, B4GALT1, BACH2, BAIAP2, BCL2, BLTP1, C1orf56, C2CD2, CACNB4, CAMKK1, CAMTA1, CASS4, CBL, CCDC60, CCNH, CDC42BPB, CDC42EP4, CDC42SE1, CDH23, CDK14, CEP120, CERK, CHST15, CHST3, CKB, CLEC1A, CLMN, CNOT12, CNTRL, COL25A1, CORO2B, CRACR2B, CREB5, CREM, CSRNP1, CTDSPL, CTSH, CYRIA, DCUN1D2, DECR1, DENND2A, DENND2C, DENND3, DIP2C, DLG5, DLGAP4, DMTF1, DOC2B, DOCK1, DOCK5, DOCK6, DOCK9, DSCAML1, DSCC1, EBF4, EEPD1, EGFR, EHBP1, ELMO1, EML4, EPAS1, EPB41L2, EPB41L5, ERGIC1, ERN1, ESYT2, ETV5, FAM193A, FAM78A, FARP1, FGFR1, FKBP5, FLVCR2, FMNL2, FMNL3, FNDC3B, FRMD8, FYN, FZD4, GABBR1, GALNT18, GFOD1, GNA12, GNA13, GNAI2, GOLGA8A, GPCPD1, GPHRB, GRAMD2B, GRAMD4, GRB10, HBA1, HBA2, HBB, HEG1, HERPUD2, HIVEP2, HPCAL1, HS6ST1, IBA57, IFFO2, IGSF9B, INSR, INTS3, IQGAP2, IQSEC1, IRAK3, ITGA5, ITGA9, JARID2, JDP2, JMY, JUP, KALRN, KCNB1, KCNN3, KIAA0825, KLF12, KLF7, KLF9, KSR1, LAMB1, LARGE1, LDLR, LDLRAD4, LMBR1, LNX1, LOXHD1, LPL, LRRC8A, LRRN2, LSS, MAN2A1, MAP4, MAP4K2, MARK4, MB, MBNL2, MBOAT2, MCF2L, MECOM, MED13L, MEF2D, MGAT5, MGLL, MICAL2, MMP28, MTHFR, MYL2, MYO1B, NBPF15, NCK2, NCKIPSD, NCOR2, NEURL1B, NHSL3, NOTCH4, NOVA2, NPIPB5, NPPA, NPPB, NUP160, OTUD7A, P2RY8, PABIR3, PACSIN2, PAPSS2, PARD3B, PARVB, PCSK5, PDE4B, PDE8A, PDZD2, PER1, PER2, PFKFB3, PHC2, PINK1, PIP5K1C, PKD2, PKIG, PLEKHG1, PLEKHG2, PLVAP, PLXDC2, PPP1CB, PPP1R16B, PRDM11, PRELID2, PRKAB1, PRKAR2A, PRKCE, PRKX, PRRG1, PRSS23, PSD3, PSEN1, PTPRM, PXN, RAB10, RADIL, RASIP1, RASL10A, RASSF1, RASSF2, RBMS2, REPS2, RIN3, RINL, RNF115, RNF130, RNF4, RPRD2, RPS6KA2, RREB1, RYBP, SASH1, SCLT1, SEPTIN9, SERP2, SFMBT2, SH2D3C, SH3BGRL2, SH3PXD2A, SH3RF1, SH3RF3, SH3TC1, SHOC1, SHROOM2, SIN3B, SIRT5, SLC22A23, SLC25A28, SLC4A7, SLCO3A1, SMAD3, SMARCA2, SMCHD1, SMTN, SNED1, SNRK, SNTG2, SNX24, SOS2, SPAG9, SPRED2, SPSB1, SPTLC2, SREBF2, SRGAP2, SSBP3, ST3GAL4, STK39, SUSD6, TACC1, TAF13, TAMALIN, TBC1D10A, TBC1D19, TBCD, TCF7L1, TIPARP, TLE1, TMCC3, TMEM233, TMOD1, TMTC2, TNNI3, TNS1, TPM1, TPO, TSC22D3, TSHZ3, TSPAN9, TTC39C, TTYH2, TYMP, UNC5B, USP13, VAV2, WDR47, WIPI1, WNK1, XAF1, YPEL1, YWHAZ, ZC3H13, ZDHHC14, ZFHX3, ZFYVE28, ZNF189, ZNF251, ZNF407, ZNF471, ZNF516, ZNF518A, ZNF782

Column: NIHMS1835045-supplement-Supp_table_45_18.xlsx-control_LMNA-Gene
Genes (34): ADGRE2, AQP9, CD300E, CD44, CEMIP2, CREM, CYFIP2, DMXL2, EPB41L3, EREG, EXT1, FAM20A, FLOT1, GPC5, HIVEP3, ICAM1, LRP4, MCTP2, MMP19, MOB3A, NEURL2, NRP1, NRP2, NUCB1, PLTP, PPARD, PRKCA, S100A8, SERPING1, SLC16A10, SNX6, TGFBI, TYMP, VCAN

Column: NIHMS1835045-supplement-Supp_table_45_18.xlsx-control_PKP2-Gene
Genes (22): ABLIM1, ARMC2, CR1, FAM20A, FHL2, HIVEP3, LDB3, MCTP2, MEIS2, NEBL, PLAU, PRKCA, RYR2, SBNO2, SLC16A10, SNX6, SORBS1, SORBS2, SREBF1, SYNJ2, TGFBI, TLE3

Column: NIHMS1835045-supplement-Supp_table_45_18.xlsx-control_PVneg-Gene
Genes (5): AREG, EREG, SLC16A10, SLC2A3, STAT4

Column: NIHMS1835045-supplement-Supp_table_45_18.xlsx-control_TTN-Gene
Genes (20): ADGRE2, AREG, CD300E, CMIP, CREM, DOCK4, EIF5B, EREG, EXT1, FAM20A, FCN1, GK, MMP19, PRKCA, SLC16A10, SLC2A3, STAT4, THBS1, TMC6, TYMP
